Paper: PMC9420948
Source: Rummagene, which extracts columns of genes from supplementary tables. Genes are given as human symbols even where the study used another organism, and not in the table's order.

Column: DataSheet2.xlsx-Supplementary_Table_3-Supplementary_Table_3_The_DEGs_between_malignant_epithelial_cells_and_nonmalignant_epithelial_cells_from_tumor_tissues
Caption: Click here for additional data file
Genes (1413): A1BG, AAMDC, ABCA3, ABCA5, ABCC3, ABCC4, ABCC6, ABHD11, ABLIM1, ACAD8, ACAP1, ACBD3, ACSL5, ACTB, ACTN4, ACYP1, ADAM15, ADAR, ADD3, ADGRE5, ADGRF1, ADGRF5, ADH1C, ADIRF, ADRB2, AGAP3, AGER, AGPAT2, AGR2, AGR3, AGRN, AHCYL1, AHNAK, AHR, AHSA1, AIDA, AIF1, AK9, AKAP1, AKAP13, AKAP14, AKAP9, AKR1C1, AKR1C3, AKT1, ALDH1A1, ALDH3A1, ALDH3A2, ALDH3B1, ALOX15, ALOX5AP, ALPL, ANAPC11, ANG, ANK3, ANKRD29, ANKRD36C, ANKRD37, ANKRD66, ANOS1, ANTKMT, ANXA1, ANXA2, ANXA3, ANXA4, ANXA5, AP2A2, AP2B1, AP3D1, APLP2, APOC1, APOE, AQP1, AQP3, AQP4, AQP5, AREG, ARF1, ARGLU1, ARHGAP18, ARHGAP35, ARHGDIB, ARHGEF2, ARID1A, ARID5B, ARIH1, ARL3, ARL6IP1, ARL8A, ARLN, ARMC3, ARPC2, ASCC2, ASPH, ASPHD1, ATF3, ATF7IP2, ATP11A, ATP1A1, ATP1B1, ATP5F1A, ATP5F1B, ATP5F1E, ATP5IF1, ATP5ME, ATP5MJ, ATP5PO, ATP6V0B, ATP6V0E1, ATP6V1D, ATP6V1F, ATRX, AURKA, AURKAIP1, B2M, B3GNT8, B4GALT2, B9D1, B9D2, BAZ1B, BAZ2A, BBOF1, BCAM, BCAP31, BCAT1, BCKDK, BCL3, BCL7C, BEX2, BHLHE40, BID, BMP2, BMP3, BOD1, BPIFB1, BRAF, BRD2, BRD9, BRI3, BST2, BTF3, BTG2, C11orf16, C11orf96, C11orf97, C12orf75, C1QA, C1QB, C1QC, C1R, C1orf122, C1orf21, C1orf35, C1orf53, C2, C20orf96, C21orf58, C22orf15, C4BPA, C5orf15, C6orf118, C6orf62, C7orf57, CA2, CABCOCO1, CACNA2D2, CADPS2, CALM1, CALM2, CALM3, CALR, CALU, CANT1, CANX, CAPG, CAPN1, CAPN8, CAPS, CAPSL, CARD16, CARS1, CAT, CATSPERD, CAV1, CAV2, CAVIN1, CAVIN2, CBX3, CBX4, CC2D2A, CCDC146, CCDC17, CCDC170, CCDC181, CCDC191, CCDC30, CCDC33, CCDC47, CCDC57, CCDC6, CCDC69, CCDC74A, CCDC74B, CCDC78, CCDC80, CCL18, CCL20, CCL3, CCL4, CCL4L2, CCL5, CCN1, CCN2, CCND1, CCNDBP1, CD164L2, CD2, CD24, CD37, CD3D, CD3E, CD44, CD46, CD52, CD53, CD59, CD68, CD69, CD74, CD81, CD9, CD99, CDC42BPA, CDC42EP1, CDC50A, CDH1, CDH15, CDHR3, CDHR4, CDK16, CDKN2A, CDS1, CEACAM5, CEACAM6, CEBPA, CEBPD, CENPM, CENPX, CEP126, CEP15, CERS2, CES1, CETN2, CFAP100, CFAP119, CFAP126, CFAP144, CFAP157, CFAP20, CFAP210, CFAP221, CFAP251, CFAP263, CFAP276, CFAP298, CFAP299, CFAP300, CFAP43, CFAP44, CFAP45, CFAP52, CFAP53, CFAP65, CFAP70, CFAP73, CFAP90, CFAP91, CFAP95, CFAP96, CFH, CHD4, CHD6, CHMP4B, CHMP5, CHST2, CHST9, CIB1, CIBAR2, CIMAP1B, CIMAP3, CIMIP1, CIMIP2B, CIRBP, CIRSR, CISD3, CISH, CIT, CITED2, CKAP4, CKB, CLDN18, CLDN3, CLIC1, CLIC3, CLIC5, CLIC6, CLMN, CLPTM1L, CLTC, CLU, CLXN, CMPK1, CNTRL, COL18A1, COL1A1, COMMD3, COMT, COPRS, COPS9, COQ4, CORO1A, COX14, COX16, COX17, COX4I1, COX6A1, COX6C, COX8A, COXFA4L3, CPEB4, CPM, CRABP2, CRACDL, CRB3, CREB3L1, CREB3L2, CREBRF, CREM, CRIP2, CRLF1, CRTAC1, CRYM, CSDE1, CSPP1, CST6, CST7, CTBP1, CTNNB1, CTSD, CTSE, CTSH, CTSL, CTSS, CTSZ, CTTN, CTXN1, CUL1, CUX1, CXCL1, CXCL14, CXCL17, CXCL8, CXCR4, CYBA, CYP4B1, CYSTM1, CYTIP, DALRD3, DAP, DAPK1, DAW1, DBI, DCAF12, DCDC2B, DDIT4, DDX21, DDX3X, DEGS2, DENND6B, DEPP1, DGCR2, DLC1, DMAC1, DNAAF1, DNAAF11, DNAAF3, DNAAF4, DNAAF6, DNAH11, DNAH12, DNAH5, DNAH6, DNAH7, DNAH9, DNAI1, DNAI2, DNAI4, DNAJA1, DNAJA4, DNAJB13, DNAJB4, DNAJC15, DNAJC21, DNAL1, DNALI1, DNPH1, DOK4, DPCD, DPP4, DPY30, DRAM1, DRAM2, DRC1, DRC10, DRC11, DRC12, DRC2, DRC3, DRC8, DRC9, DTHD1, DUOX1, DUS1L, DUSP1, DUSP14, DUSP16, DUSP18, DUSP6, DUSP8, DYDC2, DYNC2H1, DYNC2LI1, DYNLL1, DYNLL2, DYNLRB2, DYNLT1, DYNLT2B, DYNLT4, DYNLT5, DZIP3, EBPL, ECI2, ECRG4, EDF1, EEF1A1, EEF1B2, EEF1D, EFCAB10, EFCAB14, EFHC1, EFNA1, EGFL7, EHD2, EI24, EID1, EIF1AX, EIF1B, EIF2AK1, EIF3B, EIF3F, EIF3J, EIF3K, EIF4A2, EIF4G1, EIF4G2, EIF5, ELAPOR1, ELF1, ELF3, ELOB, ELOVL1, EMB, EMP2, EMP3, ENAH, ENC1, ENDOG, ENKUR, ENO1, ENSA, ENTPD6, EPCAM, EPHA2, EPHB4, EPS8, ERBB2, ERBB3, ERCC1, ERGIC1, ERGIC3, ERICH3, ERLEC1, ERO1A, ESD, ESF1, EVA1A, F3, FAAP20, FABP3, FABP4, FABP5, FABP6, FAIM, FAM13A, FAM174A, FAM216B, FAM217B, FAM227A, FAM229B, FAM81B, FAM89B, FANK1, FASN, FASTK, FBP1, FBXO2, FBXW11, FBXW5, FCER1G, FCGR2A, FCGRT, FGD6, FGFR3, FGGY, FHAD1, FLNA, FMO2, FNIP2, FOLR1, FOXJ1, FOXP4, FOXQ1, FTH1, FTO, FUT8, FUZ, FXYD3, FYB2, GABARAPL1, GADD45B, GALE, GALNT1, GALNT11, GAS6, GDE1, GDF15, GEM, GET1, GGCT, GGCX, GGTLC1, GKN2, GLCCI1, GLIPR2, GLS, GLUL, GMFG, GNAS, GNB2, GNG5, GNLY, GOLGA8B, GOLM1, GOLPH3, GON7, GPR160, GPR162, GPR183, GPX4, GSE1, GSPT1, GSTA1, GSTA2, GSTA4, GSTK1, GTF2I, GUK1, GULP1, GZMA, GZMB, H1-0, H1-10, H2AJ, H3-3B, H4C3, HACD4, HAPSTR1, HAS3, HCST, HES1, HES4, HEXIM1, HINT1, HIP1, HIPK1, HIPK2, HLA-B, HLA-C, HLA-DPA1, HLA-DPB1, HLA-DQA1, HLA-DQB1, HLA-DRA, HLA-DRB1, HM13, HMGA1, HMGB1, HMGB2, HMGB3, HMGN3, HNRNPAB, HNRNPF, HNRNPH1, HNRNPU, HNRNPUL1, HOATZ, HOOK3, HOPX, HOXD1, HP1BP3, HPGD, HSBP1, HSD17B11, HSP90AA1, HSPA6, HSPA8, HSPB1, HSPBP1, HSPD1, HSPH1, HUWE1, HYDIN, IARS2, ICAM1, ID2, ID3, IDS, IER3, IER5, IFI27L2, IFNGR2, IFT172, IFT22, IFT25, IFT27, IFT38, IFT43, IFT46, IFT57, IFT88, IFTAP, IGF2BP2, IGFBP2, IGFBP4, IGFBP5, IGFBP7, IK, IL13RA1, IL18, IL20RA, IL2RG, IL7R, IMPA2, INSIG1, IPO7, IQCK, IQGAP1, IRAK1, IRF2BP2, IRF2BPL, IRS2, IRX2, ISG15, ISG20, ITM2B, ITPR3, JOSD2, JPT1, JUND, KCNK5, KCNQ3, KCTD12, KDELR1, KDELR2, KDM2A, KDM5B, KIAA0319L, KIF21A, KIF22, KIF3A, KIF5B, KIF9, KITLG, KLK11, KLRB1, KMT2C, KPNA6, KPNB1, KRT10, KRT17, KRTCAP2, LAMB3, LAMC2, LAMTOR5, LAPTM4B, LAPTM5, LBH, LCA5, LCN2, LDAF1, LDHB, LDLRAD1, LGALS1, LGALS3BP, LGALS9, LGMN, LIAT1, LMNA, LMO3, LMO7, LPCAT1, LPL, LPP, LRATD2, LRG1, LRPAP1, LRRC10B, LRRC23, LRRC46, LRRIQ1, LRRK2, LRTOMT, LRWD1, LST1, LTB, LTC4S, LXN, LY6E, LYZ, LZTFL1, MACC1, MACF1, MAFB, MAGT1, MAL2, MALL, MAN1A1, MAP1A, MAP1LC3A, MAP2K2, MAPK13, MAPK15, MAPK9, MAPKAPK2, MAPRE3, MARCKS, MARCKSL1, MAZ, MBNL1, MCRIP2, MDH1, MDK, MED13, MEGF9, MESP1, MET, METRN, METTL26, METTL27, MGAT4B, MGMT, MGP, MGRN1, MGST1, MGST3, MICAL2, MID1IP1, MIDN, MIF, MIMS2, MKNK2, MLF1, MLPH, MMP15, MMP7, MNS1, MOK, MORN2, MORN3, MORN5, MPHOSPH8, MPST, MPZL2, MROH6, MRPL20, MRPL33, MRPL55, MRPS15, MRPS26, MRPS31, MRPS33, MRPS34, MS4A15, MS4A8, MSLN, MSN, MT-ND1, MT-ND4L, MT1X, MT2A, MTDH, MTHFR, MTPN, MTUS1, MUC1, MUC15, MUC21, MUC3A, MUC4, MX1, MX2, MYADM, MYCBP, MYDGF, MYH10, MYH9, MYL12A, MYL12B, MYL9, MYLIP, MYO6, MYOF, MZT2A, MZT2B, N4BP2L2, NACA, NAMPT, NANS, NAPSA, NAXE, NCKAP1, NCOR2, NDRG1, NDUFA5, NDUFAF8, NDUFB11, NDUFB2, NDUFB4, NDUFS4, NDUFS5, NDUFS6, NEBL, NECTIN4, NEK10, NEK11, NEK5, NELFCD, NELL1, NENF, NEU1, NF1, NFIA, NFIC, NFIX, NFKBIZ, NHERF2, NICOL1, NINJ1, NINJ2, NIPBL, NKG7, NKX2-1, NME1, NME3, NME4, NME5, NME7, NMT1, NNMT, NPC2, NPEPPS, NPHP1, NQO1, NRGN, NRP1, NRP2, NSMF, NT5DC2, NTHL1, NTM, NUB1, NUCB2, NUCKS1, NUDC, NUFIP2, NUPR1, OCEL1, OCIAD2, ODAD1, ODAD4, ODF2L, OMG, ORMDL1, ORMDL3, OSBPL6, OSCP1, OSMR, OST4, P4HB, P4HTM, PABPC1, PABPC4, PABPN1, PACRG, PAG1, PAIP2, PALMD, PAPSS1, PARM1, PCBP1, PCM1, PCSK1N, PDCD4, PDCD6, PDIA4, PDK4, PDLIM1, PDLIM3, PDLIM4, PDS5A, PDXDC1, PEBP4, PEG10, PERP, PET100, PFDN4, PFDN5, PFN2, PGGHG, PHLDA2, PHLDA3, PHPT1, PIERCE1, PIGA, PIGR, PIM3, PIN1, PIN4, PKIG, PKP3, PLA2G1B, PLAAT4, PLAC8, PLAT, PLD3, PLEKHB1, PLEKHS1, PLIN2, PLPP2, PLS3, PLXNB2, PLXND1, PMEPA1, PNISR, PODXL2, POLR1D, POLR2F, POLR2I, POLR2L, POMP, PON2, PPA1, PPDPF, PPIA, PPIL6, PPOX, PPP1R14B, PPP1R14C, PPP1R1B, PPP1R42, PPP2R5A, PRDX2, PRDX5, PRKCI, PROS1, PRPF6, PRR29, PRRC2C, PRSS23, PRSS8, PSENEN, PSMA7, PSMB4, PSME1, PTBP1, PTGER4, PTGES3, PTK7, PTP4A1, PTP4A2, PTPN12, PTPN13, PTPRC, PTPRE, PTPRK, PTPRN2, PXMP4, PYCR1, PYGB, QSOX1, RAB14, RAB1B, RAB22A, RAB27B, RAB34, RAB36, RAB5B, RABL2A, RABL2B, RABL6, RAC1, RAI14, RAMP1, RAP1GAP, RAPH1, RARRES2, RASD1, RASGRF1, RBBP4, RBBP6, RBM3, RBM47, RBMX, RBPMS, REC8, REEP3, REPIN1, RFTN1, RFX2, RFX3, RGCC, RGS1, RGS16, RHEB, RHOB, RHOBTB2, RHOBTB3, RIIAD1, RIPOR2, RNASE1, RND1, RNF145, RNF213, ROMO1, ROPN1L, RP1, RPA3, RPL13, RPL19, RPL21, RPL22, RPL22L1, RPL23A, RPL27, RPL27A, RPL3, RPL35, RPL36, RPL36A, RPL37, RPL37A, RPL38, RPL39, RPL7, RPLP1, RPLP2, RPS11, RPS15A, RPS16, RPS17, RPS21, RPS27, RPS28, RPS29, RPS3, RPS6, RPS6KA2, RPS6KA3, RPS8, RRAGA, RRBP1, RSBN1L, RSL24D1, RSPH1, RSPH3, RSPH4A, RSPH9, RTF1, RTKN2, RTN4, RUNX1, RUVBL1, RUVBL2, S100A10, S100A13, S100A16, S100A2, S100A4, S100A6, S100P, SAMHD1, SAMSN1, SAP18, SAR1A, SARAF, SAT2, SATB1, SAXO2, SCD, SCD5, SCEL, SCGB1A1, SCGB2A1, SCGB3A1, SCGB3A2, SCPEP1, SCTR, SDC1, SDCBP, SEC31A, SEC61A1, SEC61G, SELENBP1, SELENOH, SELENOM, SELENON, SELENOP, SELENOT, SELENOW, SEM1, SERINC2, SERPINA1, SERPINB1, SERPINB6, SERPINF1, SERPING1, SERPINH1, SETD5, SEZ6L2, SFN, SFT2D2, SFTA2, SFTPA2, SFTPC, SFTPD, SGMS1, SH3BGRL, SH3RF1, SHC1, SHISA3, SIPA1, SIRT1, SKP1, SLC12A7, SLC1A5, SLC22A31, SLC22A4, SLC25A1, SLC25A23, SLC25A39, SLC25A5, SLC27A2, SLC2A3, SLC2A4RG, SLC34A2, SLC35E1, SLC39A4, SLC44A4, SLC50A1, SLC5A3, SLC60A1, SLPI, SMARCA4, SMARCD2, SMARCD3, SMIM1, SMIM19, SMIM22, SMIM5, SMS, SMYD2, SNRPE, SNTN, SNX3, SOD1, SOD2, SON, SOX2, SOX4, SOX9, SPA17, SPACA9, SPAG1, SPAG16, SPAG17, SPAG6, SPAG8, SPAG9, SPART, SPATA17, SPATA18, SPATA33, SPCS1, SPEF1, SPEF2, SPINK1, SPINK5, SPMIP6, SPMIP8, SPOCK2, SPP1, SPPL3, SPRY4, SPRYD7, SPTBN1, SPTLC3, SQSTM1, SRGAP3, SRGN, SRP14, SRRM2, SRSF5, SSB, SSR2, SSR4, ST3GAL5, STARD10, STEAP4, STING1, STK33, STK4, STMND1, STOM, STOML3, STX7, SUB1, SUGT1, SULT1A1, SUMO3, SUPT5H, SURF4, SUSD2, SVIP, SWAP70, SYCE1L, SYNE2, SYNGR2, SYTL3, SYVN1, TACSTD2, TAGLN2, TBCA, TBCD, TCEA1, TCEAL4, TCF25, TCF4, TCIM, TCTN1, TEKT1, TEKT2, TEX9, TFAM, TFAP2C, TFCP2L1, TFF3, TFPI, TFPI2, TGFBR3L, TGIF1, THOC2, TIMP1, TIMP3, TIPE1, TLE4, TM4SF1, TMA7, TMBIM4, TMC4, TMED2, TMED3, TMED9, TMEM107, TMEM123, TMEM125, TMEM134, TMEM190, TMEM231, TMEM232, TMEM248, TMEM259, TMEM41A, TMEM41B, TMEM45A, TMEM54, TMEM59, TMEM63A, TMEM67, TMEM87A, TMEM98, TMSB10, TMSB4X, TMT1A, TMUB1, TNC, TNFAIP2, TNFAIP3, TNFRSF12A, TNFRSF19, TNFRSF1A, TNNC1, TNNC2, TNRC18, TOGARAM2, TOMM7, TOP1, TOX3, TP53I11, TPPP3, TPSB2, TRA2A, TRAM1, TRIM2, TRIM24, TRMT112, TSC22D1, TSGA10, TSPAN1, TSPAN19, TSPAN3, TSPAN6, TSPAN8, TSR3, TUBA1A, TUBA1C, TUBA4B, TUBB4B, TUSC3, TXN, TXNDC17, TYMP, TYROBP, UBAC1, UBB, UBE2H, UBE2I, UBL3, UBL5, UBXN10, UBXN11, UFC1, UNC13B, UPP1, UQCC2, UQCC3, UQCR10, UQCR11, UQCRH, UQCRQ, USP22, USP53, VCF2, VDAC3, VIM, VKORC1L1, VMP1, VSIG2, VWA1, VWA3B, WDR38, WDR45B, WDR54, WFDC2, WIF1, WNK1, WNT7B, WSB1, XBP1, XIAP, YAP1, YBX1, YIPF3, YPEL3, YTHDF1, YWHAE, YWHAG, YWHAZ, ZBBX, ZBTB18, ZC2HC1A, ZDHHC3, ZDHHC9, ZFHX3, ZFP36L1, ZMYND10, ZNF106, ZNF217, ZNF281, ZNF322, ZNF487, ZNF503, ZNF593, ZNHIT1
